Paper: PMC10657563
Gene lists read by software from the paper's tables and supplementary files (Rummagene). Names were converted to human gene symbols, whatever the organism studied; row order is not kept.

Column: 12967_2023_4658_MOESM8_ESM.docx-4-Genes
Caption: endogenous peroxidase, blocked with goat serum, and probed with the primary antibodies (Additional file **8**)  Additional file 8: Table S1. Source information of the primary antibodies. Table S2. Lentivirus transduction sequences. Table S3. RT-qPCR primer sequences. Table S4. Source information of the primary and secondary antibodies. Table S5. Single gene prognostic analysis among six common genes. Table S6. Gene Set Enrichment Analysis (GSEA)
Genes (6): CLDN9, CHST4, MET, LHX9, TKTL1, MIOX
